Paper: PMC9359081
Source: Rummagene, which extracts columns of genes from supplementary tables. Genes are given as human symbols even where the study used another organism, and not in the table's order.

Column: DataSheet_1.xlsx-Table_S5-Unnamed_1
Caption: (TCGA, https://portal.gdc.cancer.gov) and Gene Expression Omnibus (GEO, http://www.ncbi.nlm.nih.gov/geo), including TCGA-CRC, GSE39582, and GSE38832 ( **Supplementary Table 1**)  Click here for additional data file
Genes (27): PDCD1, IDO1, LAG3, CD40, CD40LG, TNFSF14, CD27, NCR3, TNFRSF9, HHLA2, FGL1, TNFRSF18, PDCD1LG2, ENTPD1, HAVCR2, CTLA4, SIGLEC15, VTCN1, BTLA, TMIGD2, TNFRSF4, CD70, NT5E, CD274, CD276, ICOSLG, ICOS
